Paper: PMC8250138
Source: Rummagene, which extracts columns of genes from supplementary tables. Genes are given as human symbols even where the study used another organism, and not in the table's order.

Column: fonc-11-702510.nxml--Clinicopathological_Factors
Caption: level in cancer tissues can serve as the prognosis factor of gastric cancer ( **Table 1**)  Tetraspanins with prognosis prediction of gastric cancerTetraspaninTSPAN20TSPAN1TSPAN8CD9CD151TSPAN5TSPAN21CD82TSPAN9
Genes (9): CD151, CD82, CD9, TSPAN1, TSPAN5, TSPAN8, TSPAN9, UPK1A, UPK1B
